Gene lists read by software from the paper's tables and supplementary files (Rummagene). Names were converted to human gene symbols, whatever the organism studied; row order is not kept.

Genes (85): ALG1, ALG10, ALG10B, ALG11, ALG12, ALG13, ALG14, ALG1L2, ALG2, ALG3, ALG5, ALG6, ALG8, ALG9, B3GALNT1, B3GALNT2, B3GALT2, B3GALT4, B3GALT5, B3GALT6, B3GNT2, B3GNT3, B3GNT4, B3GNT5, B3GNT6, B3GNT7, B3GNT8, B4GALNT1, B4GALNT2, B4GALNT3, B4GALNT4, B4GALT1, B4GALT2, B4GALT3, B4GALT4, B4GALT5, B4GALT6, B4GALT7, DPM1, DPM2, DPM3, FUT1, FUT2, FUT4, FUT5, FUT6, FUT7, FUT8, FUT9, GALNT1, GALNT10, GALNT11, GALNT12, GALNT16, GALNT18, GALNT2, GALNT4, GALNT5, GALNT6, GALNT7, GALNT9, MGAT1, MGAT2, MGAT3, MGAT4A, MGAT4B, MGAT5, MGAT5B, POFUT3, POFUT4, QTGAL, ST3GAL1, ST3GAL2, ST3GAL3, ST3GAL4, ST3GAL5, ST3GAL6, ST6GAL1, ST6GAL2, ST6GALNAC2, ST6GALNAC4, ST6GALNAC5, ST6GALNAC6, ST8SIA5, ST8SIA6
Column: 13046_2020_1562_MOESM7_ESM.xlsx-Sheet1-Unnamed_0
Caption: in SW620 cells were screened out (Fig. 2a). The expression of 5 genes (GALNT7, GALNT**1**)  Additional file 7

Paper: PMC7092616
